Paper: PMC12896250
Source: Rummagene, which extracts columns of genes from supplementary tables. Genes are given as human symbols even where the study used another organism, and not in the table's order.

Column: 40104_2025_1343_MOESM1_ESM.docx-0-Target_gene
Genes (13): FABP4, SREBF1, RXRA, ACACA, EIF3K, CAPZA2, RPS9, VDR, CFL2, HSPA1A, SCD, RPLP0, FASN

Column: 40104_2025_1343_MOESM2_ESM.xlsx-A4_Grade_vs_A1_Grade_diff-gene_name
Genes (95): STK31, SBK2, HOXC8, CASQ2, PITX1, RFX2, CCDC42, RFLNA, INHA, SCN2B, UCP3, TCERG1L, SOX11, IYD, WFIKKN2, BHLHA15, DKK2, EMX2, BARX2, BDH1, ASB18, MAPK4, LCN2, SLC16A3, MRPS6, ADRA1A, RUSC2, SLC16A6, ARSG, KIF5C, LPIN1, PLIN1, CSRNP3, MFRP, CDIN1, NEIL2, HOXC6, CIDEC, SCD5, FNDC5, GSDMB, LRRC27, TRARG1, CLDN15, SEC14L5, TM7SF2, CPNE4, WDR86, ARHGAP24, PLS1, GTSE1, SH3RF3, LDLR, PHF24, TMEM52, STMND1, ADIPOQ, FAM25A, KLHDC8B, VTCN1, LHCGR, SH3KBP1, NREP, KRT19, KIAA2012, MSS51, LEP, COL4A4, QPRT, FABP4, SBK3, KCNIP2, AKAP6, ADIRF, MYL3, TTYH2, PRR32, COX7B2, KCNC1, MYL6B, ABLIM1, GOLGA7B, PPARG, PCK2, MYO19, LIPE, NYAP2, TFCP2L1, EXTL1, PRUNE2, GHRH, SLC7A8, TNFRSF19, KCNMB2, HOXA3
